Paper: PMC7649750
Source: Rummagene, which extracts columns of genes from supplementary tables. Genes are given as human symbols even where the study used another organism, and not in the table's order.

Column: NIHMS1639629-supplement-5.xlsx-Sheet1-Oligonucleotides
Caption: by a standard PCR-based protocol. The primers used for the genotyping are listed in **Table S4**
Genes (12): PGK1 ENO1 PFKL PKM LDHA PGAM1 HK1 ALDOC PIGQ HK2 PFKM TPI1

Column: NIHMS1639629-supplement-3.xlsx-Glycolysis_Gene_List-Expression_of_Glycolysis_Genes_MSigDB_in_SKCM_melanoma; NIHMS1639629-supplement-3.xlsx-Glycolysis_Gene_List-Unnamed_3
Caption: pathways, including the “hexose metabolic pathway” or glycolysis (Figures 3A, 3B, S3A, and S3B; **Table S2**)
Genes (57): HS2ST1 PGK1 SOD1 CD44 KIF20A SDC1 ALDH7A1 GLRX SLC37A4 DSC2 CITED2 EGLN3 CDK1 FKBP4 IDH1 MDH2 CHST4 TPI1 ALDOC ENO1 SRD5A3 HK2 HDLBP GFUS PYGB MIF SOX9 NT5E PFKP CLDN9 ME1 HSPA5 HMMR SLC25A13 HK1 STC2 GYS1 MET LDHA HOMER1 ELF3 GFPT1 PKP2 PAM FAM162A BPNT1 MDH1 PGAM1 SAP30 MXI1 RARS1 AK3 GALE AK4 GAPDH P4HA1 SLC16A3

Column: NIHMS1639629-supplement-2.xlsx-Sheet1-Unnamed_1
Caption: targeting 95 proteins known to regulate epigenetic processes, including chromatin modification and nucleosome remodeling (**Table S1**)
Genes (93): SETD1A HDAC5 KDM4A HDAC4 INO80 HDAC1 CHD4 TAF1 PIWIL1 SETD4 NSD1 CREBBP HAT1 MBD2 DICER1 KDM4C CLOCK NCOA3 CHD3 KDM4B SIRT1 MBD4 KMT2E ELP3 AICDA KAT8 PRDM2 SMARCA1 KDM4D KAT6A SETDB2 KDM1A PYCR1 KDM5B NCOA1 HDAC3 KDM2A EHMT1 SIRT2 KMT5C KMT2A SIRT6 SIRT4 APOBEC1 ASH2L SIRT3 SUV39H1 GADD45B SETD7 DOT1L SMYD1 SMYD2 DNMT3B HDAC7 MBD1 SMARCB1 MBD3 KMT5B HDAC9 SETD2 KDM5C ASH1L KDM5D KDM2B SMARCA4 SMARCA5 GTF3C4 KAT5 KAT6B CARM1 EHMT2 KMT2C HDAC10 HDAC11 KAT2A MTA2 KAT2B EP300 KMT5A GADD45A APOBEC2 HDAC2 DNMT3A EZH2 SUV39H2 HDAC8 DNMT1 HDAC6 KDM5A CHD1 PRMT5 KAT7 SIRT5
